Paper: PMC6600120 (part 2 of 2)
Source: Rummagene, which extracts columns of genes from supplementary tables. Genes are given as human symbols even where the study used another organism, and not in the table's order.

Column: mmc2.xlsx-ST8-Unnamed_0
Caption: Multimedia component 2
Genes (210): BGN, PLEK, GNB1, PCK2, NPR1, PLXNB1, GRB2, TUBB2A, ITGAM, MAP2K3, DTX4, ADAM10, SPRED1, HCK, FERMT3, HCST, LILRB5, TNRC6C, LAIR1, C6, DOCK6, CCND2, SLC27A2, CD44, LGMN, NCF4, NEDD4L, CPPED1, PRDX6, RAC2, CUL7, GNS, ZYX, PTEN, RXRG, GNAI2, ITGAV, PPARA, TNFRSF10A, MYO9B, PIP4K2A, FYB1, DNM2, ELMO2, CTSZ, HGF, SLIT2, CTSB, CD59, PRKAR2B, PDCD1LG2, ITPK1, ABHD5, LAMB3, RNF144B, YWHAB, ADA2, TUBA1C, COL5A1, LILRB2, IKBKE, RARRES2, LAMB2, AKT2, CCNF, CD33, RNF19A, F13A1, EIF4B, ARHGEF28, AMPD3, KIF21A, AP1B1, HSPA8, PTPN11, LIPA, PGAM1, KIT, ARNT, FGR, SYK, LAPTM5, AGO1, ITGB3, PIK3CG, CD68, IQGAP2, TLR7, GRN, CD300LB, C1S, BTK, GNG2, IRS2, SLC27A1, MERTK, CD109, VAMP2, KCNAB2, PSAP, HLA-DMB, ARRB2, EEF2, PDE3A, ARPC2, ASAH1, VEGFA, SLC7A10, VAMP8, MAP2K1, ZBTB16, CLU, NOTCH3, VCAN, ALCAM, UBE2K, MMP9, SLC2A4, PLD3, CD74, PTPRJ, ADRB1, NCKAP1L, ORMDL3, GAB1, PPT1, AKAP1, PSME3, ITGA6, LONRF1, CDK5, DDR2, LHFPL2, TNFRSF1B, UBR4, AQP7, CAP1, CD9, MFAP5, SMURF1, COL16A1, STIM1, HTRA1, MYO5A, SH2B3, ST14, ABCC1, CDK6, ACTB, ESR1, EIF4EBP1, YWHAG, PDGFA, COTL1, HLA-DRA, AP2M1, PYGM, PRKAG2, SPTB, EMILIN2, COL12A1, GHR, TNC, VAV3, RHOB, TGFBR2, NCKIPSD, HEXB, STAT3, PLCG2, ADRB3, YPEL5, SPARC, VNN1, LEP, HMOX1, ITGB2, CFH, ANXA5, C5AR1, CSNK2A1, CHI3L1, TYROBP, DYNC1H1, ITGA5, CTSK, ACTN1, RGMB, ABCC4, MFAP4, CNKSR2, TGFB1, NCF2, LOXL2, PPP1R12B, ITGB5, ANO6, PHLPP1, ELN, APP, CTSD, LPCAT1, RAB31, PLEKHO2, SERPINB6, PEA15, CD53, GLB1, MLXIPL, CTTN

Column: mmc2.xlsx-ST9-Unnamed_0
Caption: Multimedia component 2
Genes (680): DCAF16, CAMK1, PCYT2, FOCAD, FIBP, CDC42EP3, HSD17B7, MARCHF4, PLPP4, AZGP1, SERPINB9, PCCB, ULBP1, TPM2, LIFR, SH3BGRL, ELFN1, PLAAT5, PLA2G2A, RCN2, PANK3, POR, PRSS12, ATP8B1, B4GALT5, ELOVL6, IREB2, ADM, MVD, NOD1, ANKRD46, S1PR2, IL1B, RCL1, SESN1, SLIRP, ARMCX2, DSP, APOC1, TSPAN18, RAD23B, NDUFS1, NRIP1, DGAT1, STS, ARHGAP20, ZMAT2, MMUT, SLC1A3, MAP3K1, NLGN4Y, TALDO1, REXO2, LAMB1, LAIR2, ADIPOQ, EEIG1, TRHDE, AGPAT4, SORT1, MAFB, ACSL1, MTARC1, CDH18, IGFBP6, COQ2, CYCS, PPTC7, ACADSB, AIP, SFXN3, TEAD2, PLXNA4, PAPPA, SC5D, ZSWIM7, SRD5A3, TMEM53, SLC27A3, PIP4K2A, SDHB, ALDH1L1, PLCXD1, ACAT2, SLC22A5, ABHD15, FST, ECHS1, MAMDC2, ZYG11B, WWP1, MRPS30, ZNF43, ARL6IP5, ATP5PF, JARID2, PRG4, SPP1, SSTR1, ENC1, GHR, NDP, FZD4, EIF4EBP2, HMGN5, DHTKD1, SLC29A4, STOM, DKK1, RGS4, SFRP4, FAM171B, SYNGR2, SDC4, FZD7, PROCR, LUM, C4orf46, DUSP1, KLHDC2, DDB1, MIF, UCP1, COX5A, DHRS3, ACAD8, ETFB, TXNDC16, PREX1, ANKRD28, TECR, MRPL46, ABCB10, SLC16A7, BPNT2, USP24, ERO1A, PDHX, ANO10, MLLT11, HEPACAM, PTPN1, NDUFA6, APMAP, STMP1, STEAP2, EPS8, TMEM170B, GPD1, LACTB2, SPTLC2, CD9, PC, STYX, HOXC8, DECR1, GLRX2, CDKN2C, TUBB3, LPCAT3, ZNF354A, TNFAIP2, GNB4, NDUFC2, GCSH, FAM241A, GREM1, PDHB, MGST3, PLP2, TPBG, XPNPEP3, EMP2, PACS1, PSG5, HSBP1L1, CSTPP1, GAD1, GOLGA3, TSHZ3, TGIF2-RAB5IF, F2RL2, JCAD, RAB30, SCD, HAPLN1, FAM13C, ME1, GPAM, INSIG1, FLVCR1, OLFM2, BTN3A2, FRZB, SLC25A5, IDH1, NDUFAB1, CIDEC, PLIN2, S100A16, ITPR2, ENPP2, GPC4, NAMPT, SLC9A6, MRPS34, PLCD3, CTHRC1, MRPS15, ASPA, MGRN1, CDH10, SPTLC3, FOXO1, RXRG, TIMM21, CCNH, NNMT, MLEC, AQP1, FAM229B, ITPR3, IDI1, CHP1, PRDX2, ACY1, AIFM1, SKIL, CPT1B, MAN2A1, MVK, CHCHD10, CXXC5, MMAB, H1-2, GCLC, TGFB2, NUDT4B, LIPE, RRM2B, MRPL20, TSPAN15, EID1, VBP1, BRI3, PEBP1, STMN2, CCNT2, FSTL1, CHI3L2, FBN1, RCBTB2, UBQLN1, GKAP1, ELK3, THY1, TOB1, TSPAN13, MTCL3, MRAP, NKD2, SEMA3G, UQCRC1, AOC3, NFU1, RIGI, SFXN1, MEGF9, UQCRFS1, SIK2, UBE4A, PPP2R5A, ANXA3, EGR2, PCBD1, SCARB2, KRT79, RASD1, TMEM164, OXCT1, WNT5A, SCARA3, RCN3, APOO, ACSL3, PRXL2C, NDUFB5, GLT8D2, NPR1, GK, STX6, RRN3, NUDT19, LPIN1, PPIL1, MTF1, CITED1, DEPTOR, P2RY12, ACOT1, PHYH, UQCRC2, RBP4, CA5B, FBXO8, RILP, RTTN, MAIP1, BPHL, UNC5B, CTDSP2, CMBL, TNFSF4, NDUFA9, LZIC, OSBPL3, MGP, ATL2, LAYN, ANKRD1, HCAR2, FIG4, IGFBP5, TAOK3, TNFRSF12A, EBP, ADAMTS9, CFD, SH2D4A, DUSP4, ZBTB7B, CCDC152, CRLS1, CNOT8, ELOVL5, COL14A1, STX11, EGR1, DBN1, GFPT2, CEMIP2, ADIPOR2, IRS1, EXT1, PFN2, HAVCR1, APOE, UBXN2A, PIK3CA, EPB41L4A, MTCH2, RAP2C, MIS18BP1, ATP23, RAP2B, MYL9, GPR34, RNF125, PRXL2A, ALDH1B1, ISOC1, PCK1, TMOD2, LPAR1, HADHB, NAP1L1, PARP14, ZNF589, DCTN5, NRAS, PCDHGB1, HERPUD2, LRBA, PHC1, SCAMP5, RTN3, NT5DC1, SLC24A2, SMIM20, AQP7, TTF2, ELOVL4, BLVRB, CDO1, SELENOP, NIBAN2, IARS2, TIMP4, CEPT1, OPCML, POLE4, WDR77, ALDH9A1, PPIF, DPYSL3, DKK2, C12orf75, RETSAT, SLC7A10, PPME1, MRPS18C, ARPC1B, PRKAR2B, CORO1C, GPAT3, PLAAT3, TIMM13, GALNT5, TSPAN5, TMEM132C, AXL, VTI1B, MMP15, POGLUT3, SEMA7A, DCXR, FASN, CABLES1, THRSP, KCNH1, CD96, CKB, SRM, GAS2L3, ATOSA, MRPS5, SLC25A13, USP30, EFNB1, TFRC, TNFSF10, PCNA, SSR2, XG, IDH3A, TMEM183A, ANKH, CCND1, SERPINE1, FLRT2, DDIT4L, SIRT1, EPHX1, RPS27L, MRAS, PEX11A, NDUFAF1, BHLHE41, FAM89A, APAF1, CYP2C18, STEAP1, FDFT1, PDK4, DUSP6, TEX264, VDAC2, GPT2, ARHGAP1, DHFR, SLC19A3, ACAT1, PANX1, AGPAT2, BTD, PSAP, PFKFB1, ARG2, ATP5MC3, POPDC1, RDH11, VKORC1L1, YES1, SLC25A51, MME, COQ7, NIT2, HADHA, PPP1R15A, PALMD, LAMA1, UNC13B, SLC25A1, MMD, SPATS2L, IRS2, PDHA1, ADAM23, PLEKHH2, SCN2A, CALCRL, ABCA6, ATP6V1A, DDI2, HSPB8, PPFIBP1, PDP2, ALG8, TCTA, APOL6, LY96, ST3GAL6, COMP, NPC1, ADAM9, RUSC2, HILPDA, PLIN4, HK2, TXLNG, FLRT3, FITM2, H2AC21, GBE1, HSPE1, TSPAN2, CEBPA, ADAMTS15, IL13RA2, NUDT3, FABP4, AGT, JUN, DLD, SH2B3, LY75, FAR2, FABP5, PPP1R18, CAT, HOXC4, PDE1B, APPBP2, TMEM220, KLF15, MOSPD2, SNRNP27, ECI2, DMXL2, ZNF77, PAMR1, PNRC2, PLEKHH1, LOXL3, PTPMT1, M6PR, CTSK, IDH2, PLA2G4A, DCTN6, NME4, ETFDH, ZRANB2, TRAPPC1, LRRC8B, TBC1D23, HSD17B10, ARCN1, ZNF253, DDX18, TOMM70, EDIL3, CLDN1, TMX3, VASN, ACAD11, NMB, CRISPLD2, NEGR1, SLC25A33, YARS2, CRIM1, PTGDS, DHCR24, CDK9, ACSF2, HACD2, PDE3B, UQCRH, SLC2A13, BLOC1S2, MGST1, ACER3, SLC25A20, IRF9, H2AJ, VIT, FEZ1, CAVIN2, SLC25A11, ACADS, RGS2, COX7A2, SYT11, PECR, PCSK5, LHFPL2, ACADM, UCP2, CSRP1, PABPN1, ATP5F1B, PDK1, LMO4, FLVCR2, CYC1, PSMA2, SLC35E1, H4C8, GOT2, KCTD10, PNPLA3, SERPINI1, SESTD1, ZNF391, LSAMP, LTBP2, CLMN, SLC25A52, SDCBP, SLC12A6, SGCG, ZNF98, ECH1, PSMA3, AHNAK2, SIX4, STRAP, MGLL, CHRAC1, NIPSNAP2, HPR, YPEL3, SLC2A14, FADS2, LRRC32, KLB, CCND3, AHR, SLC9A1, TST, VEGFC, TMPRSS11D, SERPINF1, GALNT7, RASA2, EOGT, FAH, PRKACA, COX6A1, SYNPO, BAZ1B, TMEM120A, CHKA, PKP2, COL15A1, PLA2G12A, OSBPL11, HDHD3, TMED5, G0S2, SLC22A3, SOS1, CREB3, MOGAT1, BBOX1, L2HGDH, FBN2, KCNK2, PIGM, NSDHL, MPC2, RAB3B, MXRA5, TP53INP1, SCRN2, UVRAG, COX4I1, COX7B, LPCAT2

Column: mmc2.xlsx-ST9-Unnamed_1
Caption: Multimedia component 2
Genes (1098): GKAP1, IFITM1, PFKP, SLC22A5, CASP7, POGLUT3, HPR, GOT2, GALM, AK4, MCCC2, DIP2C, TANC2, GPS2, ALDH9A1, SLC35E1, IL13RA2, PNPLA3, PTCD3, ST3GAL5, CCNH, NCOA4, PPIF, CNTFR, SESTD1, TPM4, PCDHGB1, LGALS12, STAT3, MDH1, PDHX, TFRC, SLC2A3, SLIT2, MGRN1, FASN, CHKA, DDB1, PPT1, TIMM13, SLC9A1, MTHFD1, USP33, SRM, SELENON, JUN, TF, COL14A1, ARMC8, MLLT11, CD9, PLAU, NIPSNAP2, PSAP, PIGM, ALDH3A2, NME4, IL1B, AZGP1, CACYBP, SCAMP5, TPBG, TBC1D5, CSRP1, ATOSB, CC2D1A, AGPAT2, NDUFA6, HACL2, TNFSF4, SH3BP4, SMYD3, FADS2, PHF10, TMEM135, PCNA, SGIP1, SLC50A1, DICER1, BPHL, CFLAR, CLMN, SCRN2, SPATS2L, MRPL35, FABP5, ELOVL5, BAX, ATOSA, FAR2, PITPNC1, MME, ZYG11B, TOB1, SERPINB9, TGFB1I1, HADHA, ME1, NDRG3, EGR2, MOCS1, CBX3, GPR34, ALG9, DHFR, TMEM53, CABLES1, ELFN1, EEIG1, SLC25A51, IDI1, IGFBP6, EI24, CCND1, CACNB4, RPE, ECHS1, DKK3, PPME1, AASS, ITGA6, L2HGDH, FKBP10, SH3RF1, ATP5PF, TIMM21, NUCKS1, PLCD3, NKD2, FDFT1, DHTKD1, ZNF77, PLPP4, ACER3, RALGAPB, TMOD2, ZEB1, LHFPL2, PYGL, SMIM20, ACO1, BCKDHB, FLRT3, SH2D4A, ADAM23, CTHRC1, HADHB, HADH, MRPS30, CHRAC1, MYO18A, ZHX1, MOGAT1, DLAT, TSPAN13, HLTF, DUSP1, MMD, ZBTB7B, BBOX1, VIT, UVRAG, AIFM1, HAPLN1, FAM89A, FLVCR2, NID1, DMGDH, TEK, CALD1, PDZD2, PEX19, MRPL46, UNC5B, COMP, CD96, DGAT1, KCNMA1, PANK1, PTGDS, NEDD4L, SGCE, FAM13C, PRNP, PLA2G12A, SORBS1, PPP1R18, B4GALT5, BCAT1, LACTB2, PSMA3, ADIPOQ, ZNF608, GNPTAB, WNK1, SLC8A1, ADAMTS9, ITPR2, CD46, SIK2, PLAAT5, CTDSP2, RNF220, TRHDE, ARPC1B, ACAD8, SLC25A1, PPM1B, FBN2, ALDH4A1, GAS7, TMED5, TEX264, GALNT5, CTTNBP2NL, RAB3B, TJP2, STOM, ABCB10, CYB5A, PCBD1, SEMA3G, PARP14, TMEM170B, PCNX2, NDUFC2, SLC2A13, MTF1, FOXO3, SH2B3, HSBP1L1, KRT79, SHMT1, TAF8, TPM1, PTK2, ELOVL4, TGIF2-RAB5IF, TKT, SLC7A10, SLC25A13, FIBP, ZNF43, CPT1B, GREM1, HSD17B4, LAIR1, GRPEL2, SGCG, SELENOI, VBP1, PDK1, BTN3A2, LAYN, H1-2, PHLDB1, MAN1C1, TIMP4, SLC25A5, KANSL1L, RGS2, NMB, ANO10, KIF26B, MRPS15, TSPAN15, RCN2, TPM2, TBC1D31, RASA2, SLC29A4, TBX3, M6PR, S100A16, SLC24A2, AQP1, PLAT, TAGLN, SLC12A6, ACSL1, NDUFS1, KIAA1958, PLA2G4A, RHOBTB1, PFN2, MOCS2, TSHZ3, MXRA5, ADAM9, KLHDC2, KIF21A, GNB4, DDIT4L, MRPS11, ACSF2, AHNAK2, EPB41L2, ACOT1, SLC22A3, YPEL3, CKAP5, BTD, COL21A1, UQCRC2, PLAAT3, FSCN1, SLC6A8, RCL1, ATP6V1A, PREX1, VDAC2, GLRX2, SORT1, SAMM50, SFXN3, GPD1, ARL6IP1, VASN, EDIL3, HMGCS1, ALG8, UCP2, DBI, SLC9A6, LY96, PTPMT1, THSD4, EFNB1, ACSL3, PPP1R15A, HOMEZ, GARNL3, LIFR, LIMS1, ACADS, ATP8B1, CKMT2, TBC1D23, SKIL, NPC1, CDC42EP3, IRF9, USP24, NSDHL, F2RL2, AIG1, LSS, FAM241A, IARS2, KLHDC8B, HILPDA, LRRC32, TULP3, ABCG1, ZNF253, DKK1, SCN2A, PCYT2, CAPZB, NQO2, RNFT1, FBN1, ASAH1, CYCS, AAMDC, ARHGAP42, NAP1L1, UQCRC1, CIDEC, PPIL1, HDDC2, USP47, LRRC34, HSD17B7, ZSWIM7, MMP15, CDKN2C, CYP51A1, WDR11, CCDC74A, C4orf46, TAOK3, MOSPD2, RRN3, NFAT5, FOXO1, TNFSF10, LMO7, RBP4, DEPTOR, EOGT, ZNF98, GPATCH11, S1PR2, SYNPO, VKORC1L1, EIF4EBP2, EBP, SLC25A33, GFM2, PRXL2A, TXLNG, STYX, RNF125, STMN2, CCDC152, SDC4, NCAM1, TSPAN14, VPS35L, DSEL, ZYX, ADAMTS15, MLEC, SCARB2, FITM2, RRM2B, DCXR, TMEM220, CTSA, ASB3, XPNPEP3, FYB1, MRPS34, HSPB8, MR1, HSPD1, PRR16, C3, ZNF135, HNRNPA3, ACO2, EBF1, ECI2, PDXK, PAMR1, STMP1, GCLC, TUBB3, MARCHF4, CDK9, PYCR2, DGAT2, CRLS1, YARS2, TPX2, PLIN4, SCAMP1, SCARA3, FBXO9, LEPR, FAH, CAMK1, H4C8, TNFRSF12A, HERPUD2, TMEM120A, ACAT1, NDUFAB1, ISOC1, PLXNA4, HSPE1, LPL, STX6, ECH1, PGM1, NEGR1, VEGFC, TOMM70, SPP1, VPS26A, ARCN1, RIGI, PLCB1, UNC13B, SFXN1, PDE1B, CEPT1, P2RY12, SLIRP, UBE2L6, SH3BGRL, KIAA0930, FDPS, ETFDH, RGS4, LGMN, PLTP, NIT2, RDH11, ARL6IP5, FPGS, PACS1, DCAF16, ABHD14A-ACY1, MEST, ARHGAP20, PRKACA, EPB41, CACNA2D1, CALCRL, SEMA7A, PALMD, CA5B, TNFAIP2, BCAP31, PANK3, GAD1, ZKSCAN1, TST, FZD4, MYOF, APOO, COX4I1, NOD1, CD36, PEBP1, PROCR, HEPACAM, PCCB, OXCT1, NDUFA9, SOS1, PECR, TMT1A, NUDT3, MTCL3, DHDDS, VKORC1, HIPK2, TXNDC16, ECHDC1, NT5DC1, SPTLC2, APBB1IP, GPX4, CDH18, ADAM12, GTF2I, FBXO8, PLP2, NPR1, SLC2A4, APPBP2, CTSK, LY75, GPT2, ACY1, ITPR3, FAM117B, APMAP, CMBL, SNRNP27, MAFB, ERO1A, HACD2, FADS1, CLSTN1, PFKFB3, SH3GLB1, PNPLA8, STX11, TEAD2, CFD, MMUT, EPB41L4A, COX7B, RGS10, CORO1C, GNE, RASSF2, PTBP3, EPHX1, NLGN4Y, SSR2, CASS4, NFU1, GLUL, MTCH2, EDA2R, PIP4K2A, PLEKHH1, ACSS2, UQCRH, TSC2, YES1, ACADSB, CKB, APP, MRS2, WNT5A, FSTL1, PTPN1, SLC44A2, POLK, ATP5F1B, PALLD, PPFIBP1, FEZ1, POPDC1, EGFLAM, MORC4, IDH3A, ALDH1L1, VWA8, FZD7, CDON, GFPT2, PFKM, GALNT7, MRPS5, HMGN5, C19orf12, AMOTL2, PDE3B, RTTN, RETSAT, PTGR1, SLC16A7, NUDT4B, SERPINI1, BLVRB, PRSS12, AGPAT4, PLOD1, MAMDC2, FLRT2, FRZB, UBXN2A, PHC1, CEBPA, GFM1, DIABLO, DHCR7, TOR1A, ENPP2, PRXL2C, SFRP4, BPNT2, WWP1, SREBF1, PDE1C, ESYT2, MID1IP1, APOC1, KDM5B, MED16, AMBRA1, PKP2, NAMPT, UACA, JCAD, AP3S1, EMP2, ANKRD1, H2AC19, NRIP1, C12orf75, DDAH1, LETM1, PEX11A, SLC25A30, TBC1D2, PPP1R1A, RCN3, ZNF117, CCNT2, PML, CAMTA1, EID1, DAAM2, REXO2, CD44, THY1, PCCA, IDH2, ZNF354A, ABHD15, CYC1, LMNA, GAS2L3, MRPS18C, SDCBP, LETMD1, ARRB1, TNRC6A, PSG5, PC, NDUFAF5, SLC16A3, LOXL3, ALAS1, ABCA6, TXNL4A, POLE4, HOXC4, DDI2, IREB2, UCP1, HOXC8, AHR, DSP, TMPRSS11D, NDUFAF1, DUS2, PLIN2, PRG4, PHYH, PKNOX2, MVK, GCSH, FABP4, EMX2, CACNA1C, CAV2, COX7A2, IDS, PTPRF, BAZ1B, LSAMP, KCNH1, EXT1, AIFM2, SCRN1, QPCT, PCK1, SASH1, SUMO3, H2AJ, PDLIM2, H2AC21, ANKRD46, RAB2A, RUNX1T1, CHP1, CS, FAM219B, UQCC1, KLF12, SELENOP, XG, CCND3, ACADM, TTF2, ACLY, SCOC, TSPAN5, RREB1, PLCXD1, CHRDL1, APOL1, LPCAT2, RGCC, ZNF391, CD34, ACOT2, CDH10, CNOT8, ST3GAL6, THRSP, PLEKHH2, PLA2G2A, STS, MRPL20, BCL2, TM7SF2, PLEKHG6, SAT1, ETFB, ENC1, SH3PXD2A, MPC2, ZNF280C, MCU, KCNIP2, PDE8A, SC5D, ARMCX2, NRG1, SERPINF1, FIG4, PIK3CA, LAMB1, RUSC2, DDX18, DBN1, MTHFD2L, DCTN5, SYT11, MYL9, DOCK11, ARG2, LTBP2, SGMS2, GYG2, ANKRD28, ELOVL6, SLC2A14, PSMD2, IGFBP5, SSTR1, FLVCR1, COL27A1, IRS2, SVIL, STEAP2, PGD, MGLL, SGK2, SDHC, BZW1, CREB3, RAB30, MARCHF2, STAU1, ANXA4, TSPAN17, SIRT1, NDUFB5, ASPA, TP53INP1, CALM3, INSIG1, EHBP1, COX6A1, HK2, NUDT19, PANX1, BRCC3, FAM229B, PFKFB1, UQCRFS1, GNAS, PABPN1, HSD17B10, SIX4, MRAP, MYLK, NFIX, PRKG1, ACAA2, CAT, TFPI, BSCL2, POR, SKP2, COL15A1, RAP2B, TMEM132C, FOCAD, CRISPLD2, CD99L2, TMEM131L, LIMCH1, STRAP, SLC1A3, ANXA3, USP30, TMTC4, KLB, RILP, SCD, HAVCR1, SLC25A11, LZIC, MRAS, TBC1D16, LRRC8B, CDO1, LRBA, LMO4, TRAPPC1, GPC4, ACVR1C, ARHGAP1, TPD52L2, LVRN, NDST1, PNPLA2, APOE, ADIPOR2, PSMA2, ULBP1, KCNK2, SLC25A20, PDK4, SHFL, WDR77, AOC3, ZNF385A, LYPLA1, CHI3L2, MKNK2, BMP2K, G0S2, TBC1D1, BHLHE41, LIPE, LAMA1, TMEM164, DECR1, ZRANB2, SYNGR2, DMXL2, LUM, LPIN1, UQCR10, PSMA7, CMYA5, STAU2, AGT, DKK2, PNRC2, RASD1, COQ7, STEAP1, ANKH, NDP, COL8A1, CSAD, CHIA, HCAR2, COLEC12, CHCHD10, CHMP3, PLAGL1, C8orf34, RAB5IF, CYRIB, PPTC7, PRDM1, OPCML, TSPAN3, UBQLN1, MLXIPL, FST, ADM, FAS, ATP5MC3, ABCA1, RIMS1, HSDL2, DNAJA1, TRIM2, GK, MGST3, LPAR1, TCTA, OLFM2, SRD5A3, PRDX2, AQP7, MVD, LAIR2, TALDO1, COQ2, TRIM32, CPNE2, DHRS11, ECHDC3, SDHB, AIP, MAPK10, CLDN1, PCSK5, ZNF589, ELN, OSBPL11, EPS8, IDH1, HLA-DMA, PALM2AKAP2, PKM, ALDH1B1, ACACA, MGST1, MFN1, GBE1, ACAT2, PPARG, ACACB, DCTN6, AP2B1, MAST4, ETFA, KANK1, IRS1, DPYSL3, MAN2A1, RCBTB2, TECR, RPS27L, ATP1A1, LRPPRC, FAM171B, DUSP4, SLC27A3, CITED1, ZMAT2, COX5A, HIBCH, SLC22A23, TGFB2, ASS1, RXRG, ELAC2, CCDC88A, NRDC, HDHD3, MEGF9, IGFBP3, TSPAN2, PTMA, MMAB, ATP5F1A, PRKAR2B, SYN2, CYP2C18, EGR1, TMEM183A, OSBPL3, ATL2, H2AC18, UHRF2, MGP, IBTK, BLOC1S2, DHCR24, GYPC, UBE2W, CSTPP1, MAP3K1, APAF1, RTN3, UBE4A, MIF, HMGCR, MIS18BP1, VTI1B, SPTLC3, RBM24, MTMR10, APOL6, RHOT1, PDP2, CRIM1, PDHA1, DUSP6, PCGF2, NRAS, TMX3, PDHB, SESN1, ACAD11, PIKFYVE, DHRS3, SERPINE1, LPCAT3, ADGRL1, GLT8D2, RAD23B, HMOX1, KCTD10, EHD3, MPC1, ATP23, RAP2C, GOLGA3, GHR, TACC2, TSPAN18, IL7R, PPP2R5A, SLC19A1, AXL, PLEC, CXXC5, NIBAN2, KLF15, DENND4C, CNN2, SLC25A52, AGFG1, SLC19A3, DLD, CEMIP2, NNMT, NUP50, PAPPA, MARCHF1, BRI3, ELK3, GPAM, AKR1C2, SNX10, JARID2, PRKD1, CAVIN2
